Paper: PMC8758523
Gene lists read by software from the paper's tables and supplementary files (Rummagene). Names were converted to human gene symbols, whatever the organism studied; row order is not kept.

Column: NIHMS1745044-supplement-1745044_sup_tab.xlsx-ST6_-_European_loci_Asc-GeneName
Caption: table of aortic diameters by age and sex was computed and is available in **Supplementary Table 1**
Genes (66): ABCC8 ABCC9 ADAMTS8 ADTRP AIG1 ANGPT1 ANO1 ARID5B ASB2 ATAD5 CBFA2T3 CCNE1 CDH13 CDKN1A CEP164 COL21A1 COL6A3 COPRS CRADD DCDC1 EDN1 EDN2 ELN ENPP2 ESR1 FBN1 FBXO32 FGD5 FGF9 FGGY FIGN FLNB GATA2 GNAO1 HAND2 HAS2 HMCN1 KCNK9 LLPH LPAR1 MAP2K4 MASP1 MSRA NOC3L NRBF2 OSR1 PCSK1 PI15 PRDM6 PTPRR RERG RYR2 SEMA3D SF3A3 SLITRK5 SLX4IP SMG6 SPSB1 TBX20 THSD4 TNRC6B ULK4 USP15 VTI1A WWP2 ZEB2

Column: NIHMS1745044-supplement-1745044_sup_tab.xlsx-ST7_-_European_Loci_Desc-GeneName
Caption: table of aortic diameters by age and sex was computed and is available in **Supplementary Table 1**
Genes (37): ACTN4 ADAMTS7 ALDH2 ARHGEF40 BBS7 CDKN1A COL6A3 CTIF DISP2 DOT1L FBN1 FBXO46 FER FHL1 FIP1L1 FLNB GALR1 GDF7 HS6ST1 LOXL1 MASP1 MICA MYH6 NAV1 OTUB2 PI15 PKN2 PLCE1 STAT6 SVIL TAGLN TBC1D16 TBX20 TPCN2 TWIST1 WWP2 ZBTB20

Column: NIHMS1745044-supplement-1745044_sup_tab.xlsx-ST8_-_Prior_Thoracic_or_Dissect-Gene
Caption: table of aortic diameters by age and sex was computed and is available in **Supplementary Table 1**
Genes (16): ANO1 CACNA1C CEP120 CFDP1 FBN1 FGGY GOSR2 HMGA2 KCNRG LOXL1 LRP1 PALMD PDE3A SMG6 ULK4 USP3

Column: NIHMS1745044-supplement-1745044_sup_tab.xlsx-ST11_-_HTN_Overlap-Nearest_Gene
Caption: table of aortic diameters by age and sex was computed and is available in **Supplementary Table 1**
Genes (115): ABCC8 ABCC9 ACTN4 ADAMTS7 ADAMTS8 ADTRP AFAP1 AIG1 ALDH2 ANGPT1 ANO1 ARHGEF40 ARID5B ASB2 ATAD5 C12orf75 CACNB2 CBFA2T3 CCDC141 CCNE1 CD68 CDH13 CDKN1A COL21A1 COL6A3 COPRS CRADD CTIF DCDC1 DISP2 DOT1L EDN1 EDN2 ELN ENPP2 ENTPD1 ESR1 FBN1 FBXO32 FBXO46 FER FGD5 FGF5 FGF9 FGGY FHL1 FIGN FIP1L1 FLNB GALNT4 GATA2 GDF7 GNAO1 HAND2 HAS2 HMCN1 HYDIN JAG1 JMJD1C KCNE2 KCNMB1 LLPH LMCD1 LOXL1 LPAR1 LRIG1 MAL2 MAP2K4 MASP1 MBD5 MED13L MICA MSRA MYH6 NAV1 NCAM1 NFATC4 NKX2-5 NOC3L NT5E OSR1 OTUB2 PCSK1 PCSK7 PDLIM5 PI15 PIEZO2 PKN2 PLCE1 PRDM6 RERG RYR2 SEMA3D SF3A3 SLC24A3 SLC25A37 SLX4IP SMG6 SPSB1 SPTBN4 STAT6 SVIL TBC1D16 TBX20 THSD4 TNRC6B TRAPPC9 TWIST1 ULK4 USP15 VTI1A WWP2 ZBTB20 ZEB2 ZNF292

Column: NIHMS1745044-supplement-1745044_sup_tab.xlsx-ST14_-_RVAT-Gene
Caption: table of aortic diameters by age and sex was computed and is available in **Supplementary Table 1**
Genes (111): ABCC9 ACAD10 ADAMTS7 ADAMTS8 ADAP2 ADCY4 AMH ANKK1 ANTXR2 AP1G2 APPL2 ATAD2 ATXN2 BBS2 C6orf89 CACNB2 CAPN12 CARD14 CBFA2T3 CC2D2B CCDC141 CD276 CEP120 CEP152 CEP164 CHRNA3 CHRNA5 COL21A1 CSNK1G2 DCDC1 DNAH2 DPY19L1 DSCAML1 ECH1 EDN2 EFS EML2 ENTPD4 EPHA10 FAM194C FER FGF5 FLNB FOXO6 GAA GDF7 GJB7 GOLGA6A GYS2 H6PD HELLS HIVEP1 HMCN1 HYDIN HYKK IRAK3 JMJD1C LCP2 LNX1 MED13L MNT MT1HL1 MTR MYH6 MYO1A MYPOP NCR3LG1 NF1 NGDN NLGN2 NOC3L NUCB2 OR5AU1 ORC4 OTOG PDPR PIEZO1 PIEZO2 PLCE1 POC1B POP4 PRX R3HDM2 RAB44 RNF135 RPGRIP1 RTKN2 RYR1 SEMA3D SENP3 SF3A2 SHBG SLC12A1 SLC25A26 SNX14 SORBS1 SSUH2 SVIL SYNE1 TBC1D21 TGM1 TMPRSS9 TNK1 TSLIG3C TSR1 TTC12 TTN ULK4 URI1 USH1C VASP

Column: NIHMS1745044-supplement-1745044_sup_tab.xlsx-ST19_-_Asc_PRS_SNPs-GeneName
Caption: table of aortic diameters by age and sex was computed and is available in **Supplementary Table 1**
Genes (84): ABCC8 ABCC9 ADAMTS8 ADTRP AIG1 ANGPT1 ANO1 ARID5B ASB2 ATAD5 C12orf75 CACNB2 CBFA2T3 CCNE1 CD68 CDH13 CDKN1A COL21A1 COL6A3 COPRS CRADD DCDC1 DISP2 EDN1 EDN2 ELN ENPP2 ENTPD1 ESR1 FBN1 FBXO32 FGD5 FGF5 FGF9 FGGY FIGN FLNB GATA2 GNAO1 HAND2 HAS2 HERPUD2 HMCN1 HYDIN JMJD1C KCNE2 KCNMB1 LIMK1 LLPH LPAR1 LRIG1 MAP2K4 MASP1 MBD5 MED13L MSRA NCAM1 NOC3L OSR1 PCSK1 PI15 PIEZO2 PLCE1 POC1B-GALNT4 PPIC PRDM6 RERG RYR2 SEMA3D SF3A3 SLC24A3 SLC25A37 SLX4IP SMG6 SPSB1 TBX20 THSD4 TNRC6B TRAPPC9 ULK4 USP15 VTI1A WWP2 ZEB2
